Paper: PMC463076
Gene lists read by software from the paper's tables and supplementary files (Rummagene). Names were converted to human gene symbols, whatever the organism studied; row order is not kept.

Column: gb-2004-5-6-r43.nxml--Cluster_terms_in
Caption: LocusLink, we compare the output from TXTGate with results presented in Chaussabel and Sher [**6**]  Comparison of the terms in cluster e found by Chaussabel and Sher [6] with those found by TXTGate (OMIM vocabulary)Cluster eCKBAMPD3ADAADORA2AADORA3P2RXP2RX1P2RX7GEMARHHLPLCD36L1LDLRBFGALCLAMB3GJB2TGFBIJAG1DSCR1
Genes (24): SCARB1, STAT4, AMPD3, MMP1, CXCL8, SPARC, SLAMF1, MMP14, ADORA2A, PLAUR, ADORA3, P2RX7, LDLR, TNFRSF9, CD40, ADA, CCL3, IL12B, CCL4, CD83, MMP10, TNFSF9, LPL, P2RX1

Column: gb-2004-5-6-r43.nxml--Gene_symbol
Genes (19): GJB2, SCARB1, TGFBI, ADORA3, GALC, LDLR, JAG1, AMPD3, ADA, ADORA2A, RHOH, GEM, P2RX7, RCAN1, CKB, CFB, LPL, LAMB3, P2RX1
